Paper: PMC7865766
Gene lists read by software from the paper's tables and supplementary files (Rummagene). Names were converted to human gene symbols, whatever the organism studied; row order is not kept.

Column: ijms-22-01147.nxml--Factor_Marker
Caption: was performed using specific primers for PEDF, PEDF-R and spermatogenesis markers as presented in **Table 1**  Primers used to evaluate the expression levels of factors or spermatogenic markersPEDFreversePEDF-RVASABOULEACROSINEGAPDH
Genes (5): BOLL PNPLA2 SERPINF1 GAPDH DDX4
